Source: Rummagene, which extracts columns of genes from supplementary tables. Genes are given as human symbols even where the study used another organism, and not in the table's order.

Genes (5): XPC XRCC1 PARP1 MGMT PRKDC
Column: viruses-07-02542.nxml--DDR_Target_Protein

Paper: PMC4452920
